Paper: PMC9114106
Source: Rummagene, which extracts columns of genes from supplementary tables. Genes are given as human symbols even where the study used another organism, and not in the table's order.

Column: 41598_2022_Article_11415.nxml--Rho_P_0_01
Caption: kinds of CD8 cells in CESC: Effector memory CD8 T cell (Tem_CD8) r = 0.6**2**  Spearman correlations between Methylation (met) of ERBB3 and TILs, immunomodulators, chemokines and receptors across CESCICOSHLA-QA2TAP1HLA-DPB1HLA-DRAHLA-PA1CXCL9CCR5CCR7CXCR6CXCR3CCR2
Genes (17): CCL13, CCL18, CCL21, LTA, KLRK1, CXCL5, CD86, CD27, CXCL13, TNFSF13B, CXCL11, CCL22, CD28, CD48, TNFRSF8, CCL19, IL2RA

Column: 41598_2022_Article_11415.nxml--Factor_1
Genes (10): CCR2, HLA-DPB1, CXCR3, TAP1, CCR7, CXCR6, HLA-DRA, ICOS, CXCL9, CCR5
